Gene lists read by software from the paper's tables and supplementary files (Rummagene). Names were converted to human gene symbols, whatever the organism studied; row order is not kept.

Genes (25): FZD5, LEF1, MMP3, ECM1, MMP7, GAPDH, SNAI3, TWIST2, ICAM1, WNT10B, TIMP2, WNT4, SNAI2, SNAI1, ITGA5, ADAM10, ITGB2, TWIST1, FZD8, ITGA7, WNT8A, PECAM1, WNT7B, TIMP3, VTN
Column: 13287_2022_2890_MOESM1_ESM.docx-0-Supplementary_Table_1-_Primers_used
Caption: Total RNA was extracted using RNAiso Plus kit (Takara, 9**1**)  Additional file 1: Table S1. Primers used. Including the sequence of primers used in qRT-PCR analysis

Paper: PMC9137216
